Paper: PMC5386655
Source: Rummagene, which extracts columns of genes from supplementary tables. Genes are given as human symbols even where the study used another organism, and not in the table's order.

Column: oncotarget-08-18885.nxml--Gene
Caption: of the genes from the 36-gene based mouse biomarker panels are given in Table **2**  Description of the 36-gene classifier derived from the mouse lung SCC early lesion model that are used for the diagnosis of human lung cancer by bronchial airway samplesPPBPIL1R2HILPDACWH43JUNBEGR1MCL1FOSL2MARCKSSIDT2BHLHE41PDLIM4HTRA1MAP4K4EGFRCYR61SOX9CALML3CLCA2IQSEC1FOSBIER2SMC2CA12CPEAVPI1TMEM45AJUNDCHST15ATG101CLTBEFNB2IDSGCLCSERPING1ANK3
Genes (36): ANK3 ATG101 AVPI1 BHLHE41 CA12 CALML3 CCN1 CHST15 CLCA2 CLTB CPE CWH43 EFNB2 EGFR EGR1 FOSB FOSL2 GCLC HILPDA HTRA1 IDS IER2 IL1R2 IQSEC1 JUNB JUND MAP4K4 MARCKS MCL1 PDLIM4 PPBP SERPING1 SIDT2 SMC2 SOX9 TMEM45A
